Gene lists read by software from the paper's tables and supplementary files (Rummagene). Names were converted to human gene symbols, whatever the organism studied; row order is not kept.

Genes (11): FGFR3 FGFR2 RECQL4 ASXL1 POR ERF TCF12 RAB23 IHH MSX2 EFNB1
Column: JPN-17-29.nxml--Genetics
Caption: craniosynostosis. A genetic cause has been found in a much higher proportion of SCs [**Table 1**]  Nosology and etiology[8]FGFR2, FGFR3 (with acanthosis nigricans)FGFR2FGFR2 (95% of case) FGFR1FGFR3EFNB1TCF12ERFRAB23 MEGF8IHHMSX2RECQL4ASXL1POR

Paper: PMC9648657
